Paper: PMC11094425
Gene lists read by software from the paper's tables and supplementary files (Rummagene). Names were converted to human gene symbols, whatever the organism studied; row order is not kept.

Column: can-23-2521_supplementary_data_1_suppsd1.xlsx-data_S1-gene
Genes (2216): C8G, ACY1, CBLN2, IFIT1, TMEM268, PPP4R3B, ASB2, SHISAL1, GLYATL1, PRUNE1, CUZD1, USP42, SC5D, ANXA3, ACER3, UBD, DLG4, KLRG1, SAPCD1, ADAMTS1, ARMH1, NKD1, RAB11FIP4, ADM, BCL6B, C2orf81, SYT16, RNF146, GAL, RNF6, CNIH3, CHIC2, CCDC71, SELENOW, SLC6A20, PMEPA1, RASGEF1B, RTN4RL2, CASTOR1, RB1, USP47, CCNE1, SLC45A3, HELB, CYTH4, SFMBT2, LRRC36, GIPR, RNF19B, HAPLN2, PARP14, RGS17, CCSER2, SEC63, CTSV, SPATA20, C17orf100, CDK18, MTHFR, CCDC136, TES, POLR3G, TERT, RRAS, SMIM10L2A, HIGD1B, CALCOCO2, WDR88, BTBD16, APLP1, TM6SF1, HIPK2, AK8, UTRN, FUT6, ID3, DRC12, ADSS1, NLRP6, LHPP, GBP2, MTUS2, BEND6, LY6E, ACKR4, SFTPA1, FAM135A, DNAJC28, VNN2, RSAD1, GRIP1, ARHGAP23, CLIC4, PHF7, MCEE, CFAP45, UGT3A1, COL23A1, LMLN, DGKA, ADGRE1, DIPK1A, IL6R, CCDC183, CABP1, LAMB4, CLCN6, LY6K, DACT3, ATG9B, APOM, ARL4D, NRP1, RHOQ, TRAM2, NDN, WDR25, SCTR, CSF1, TMEM98, NRTN, SNX10, CD14, MAP2, SOCS3, ARL8B, SLC2A4, GLMP, FMO4, CTRL, THRA, DNAJC4, CDC6, SPHK1, GTF2IRD2, TMEM213, CXXC4, ITSN2, PRAG1, ACSL3, VSTM1, PROCA1, EPHB1, LPAR6, SAA1, PRELID2, OGFR, RGL3, PIK3C2A, TAAR6, KCNV1, ABLIM2, UCN2, ZBTB43, PIP5KL1, A1CF, TFPI2, TMEM161A, TMEM8B, NFAT5, ZSCAN12, OASL, AJAP1, HLA-E, CD22, CYP2S1, PLAC9, CD47, IFITM2, SYNJ2, PIANP, TRPM2, AFP, ASPHD2, SLC35D4, BEAN1, ADAMTSL4, CAMK4, FOS, RDH5, KCNJ8, PSTPIP2, BCL10, PLEKHG3, GPC2, MCTP2, REEP2, PDE8B, DYSF, FAM117B, SCARF1, NECTIN4, TRIM15, ADCY7, ITGB7, RSF1, AGBL5, MMP15, ACADS, MSLN, NR2F1, MAJIN, CCDC17, MEIS3, MAP4K2, KLHL13, MATN1, NDUFB1, TMC2, CACNA1D, CXCL11, PTPRH, SEMA6C, HILPDA, OLFML2B, SRPX2, GP1BA, PRICKLE4, GNG4, EPC2, PHKA2, SP140, AKR1C2, TFRC, TLCD3B, BMAL1, CX3CL1, MAG, CDKN3, DDN, AQP3, PRAME, UBA7, GARS1, ELN, HEXIM2, RHOU, DRAM1, SOCS1, STX1B, PCSK5, ZEB1, SLC30A7, PGBD5, LMTK3, HSPA5, PLD1, ASPHD1, IGFBP4, SMIM10L2B, PIKFYVE, RNASE4, TCEA1, KCNJ3, ACVRL1, RASL11A, CEP162, SELENOI, ATP2A3, ST6GALNAC4, CHN1, ZMYND15, D2HGDH, C4B, PTGER2, CDK5RAP3, EPHA4, CXCL2, C11orf96, NAP1L5, C1GALT1C1L, CCDC194, LDLRAD2, ADAM11, KNL1, GEN1, OCEL1, KRTAP5-1, HSBP1L1, IFIT3, PKIA, SLC2A2, CCAR1, NYAP2, MBP, KLF6, TRIP11, TMEM256, CRACR2B, GSTO2, ENTPD2, DZIP1, CALD1, ZNF112, ACTBL2, ZNF460, HPSE, PTCHD4, CNTN6, SERF1B, PPP1R14D, FBXO24, CCDC80, AKAP9, WNT5A, HERC5, CST6, TM4SF4, TACC1, BCHE, COL4A4, SH3PXD2B, N4BP2L1, TMEM236, HMGCS1, IL17RD, FASN, ADA, TMEM74B, SLC5A9, RNF13, FLG, CMTM3, SASH1, IDI1, MEX3A, NOTUM, HSD17B2, NUPR1, CLIP2, SMPD3, MPLKIP, SMAD9, DSP, P2RY1, NAT16, RARRES2, NFKBID, CDH24, HIVEP1, SLC47A1, MME, CXCL12, GAS1, KDM7A, FDXR, PCOLCE, ROM1, FAM78A, RYBP, CARS1, CRYL1, FDFT1, MYPN, ITPKB, CGN, TNNT1, NRCAM, NIPSNAP1, CKAP2L, CHAD, CUTC, ATXN7L2, SCNN1D, ABCG4, SEMA4F, KHK, TRIM29, CAMK1D, TM4SF5, NEURL1B, LAD1, PLXNB3, CCHCR1, ANKRD34A, MED13L, ZCCHC14, PCSK6, KLF7, GPCPD1, MYCL, ID2, SLC16A2, HSPBAP1, PSMB10, APBB1, TLCD2, SLC25A42, GFPT1, PPP1R1A, GPRIN2, ALPK2, PXMP4, KRT25, LDHD, UPK3B, TCHP, SNTB1, ZNF37A, KLF12, ASL, ABI3BP, PPP1R1C, CRHR2, EDIL3, PCDHB7, MARCHF2, BRD10, PFN2, SLC12A7, VPS13C, HFE, CASP7, SRRM3, RGCC, SHOC2, CAVIN1, RNF187, FAH, LMTK1, FBXO2, RTN4R, EFR3A, SLC51A, DCDC1, SP140L, TBC1D8B, BRCA2, ACKR3, BMP6, SLC26A11, KIAA1755, ZSWIM6, SPTBN1, ZRSR2, RALA, MAFB, PACSIN1, TENT5B, SLC20A2, MFAP4, MMAB, DEPDC7, PDE6B, BMP5, BCL6, BCLAF1, TESK2, HOXA13, RAB22A, NDNF, ICAM4, PALM3, EMP1, GPAT3, PAQR8, SLC16A6, PCYOX1L, CCDC28B, LRRC4B, ZNF217, ADORA2A, MMP11, C11orf71, MUC1, TSPAN15, PTGES, TNFSF4, DHODH, AK4, SLC71A1, SLC10A5, RDM1, EID3, RNF24, EEA1, ACOXL, PDE6G, LGALS3, VSIG1, FOXL1, EPHA6, ARID3A, SLC41A2, FAM117A, CASZ1, LRFN1, CEP68, SAMD11, CCDC85B, RPP25L, GPR153, SLC29A3, ELL2, KIF17, OXLD1, DEPTOR, SLC25A25, LOC102723750, HCAR1, FCGR2A, ZNF713, ANKRD12, GJB1, KLHL17, PRSS57, ACBD3, RAB19, TFAP2C, CHST7, SIRT4, LRRC49, MYO5A, SLC28A2, FPGT-TNNI3K, SH3RF2, SPTLC3, AGXT2, SLC16A3, RGS22, SLC3A1, PCGF5, ASCL5, ATP5MC1, KMT2C, GPRC5A, POLM, PROCR, HOXA6, GBX2, LNP1, TRIM2, ALDH18A1, NAV2, ID1, FSD1, TMEM187, IQCH, LTBP4, SYT11, NOXO1, TMCC3, ANO9, NUAK2, ZC3HAV1, CSRP1, ABCA2, ANGEL1, TTYH2, PLSCR4, ABLIM3, ZC3H12C, STARD5, FLRT3, PECR, ID4, NAGA, RILP, GOLGA7B, RTN4RL1, PHGDH, ECHDC1, TMEM217, COL4A5, OTUD4, IQGAP1, CLCNKB, TFEC, PCDH7, KANK3, ASTN1, TUBA8, RNF180, LRG1, ANK1, FBXL7, CD5L, ABHD5, TMEM92, CCDC127, HYOU1, WFDC3, TMEM229B, NPAS1, SGMS2, ABHD14A-ACY1, IGFLR1, LRRC20, SULT1C2, TARS2, INPP5J, IDO1, H2BC5, NTSR1, GSG1L, KRT17, ZNF185, HERPUD1, SLC3A2, MAP1LC3B, ANK2, GASK1B, FLT3LG, GCLM, ATOH8, NEURL1, RAB18, PHLDB3, SLC6A13, CYP1A1, HLF, FIGNL1, ELK4, TMEM107, LGI3, REEP6, SPAG4, TRPC7, BICDL1, GARNL3, CEBPB, DENND4C, CDRT4, SCD5, ABTB3, PTAFR, RNF208, MLLT10, ITGA6, KIAA1217, SPACDR, CA3, ADAMTS6, FEZ1, GRAMD2A, ETFB, COQ9, ADGRF1, PATL2, KDM6B, CDPF1, SULT1B1, FLNB, ICOSLG, SMIM1, RAB3A, SYTL1, NEUROG2, ADRA2C, CIMAP3, CLIP4, H2BC15, TRPM7, SP100, MAF, RGS9BP, CYLD, FXYD1, VEGFA, SMIM45, PLCD1, B3GALT1, OPTN, TPM2, NEURL3, KLF4, CHCHD10, LSS, LY96, SETX, CLDN23, MYLK2, FEM1C, THBD, PECAM1, ARHGEF25, MISP, FRMD4A, XPOT, TMEM141, RBL1, ABCC6, HOGA1, BLOC1S6, FSD2, GPR3, ABL2, MXD1, UNC93A, FAS, GLS2, KLHL21, DGAT2, EGFR, ANKRD53, SLC25A28, EPG5, CCER2, PIGV, FAM110C, EFEMP2, FZD9, RIPK2, CSF2, ABCA12, MPP2, SEMA4G, SLC2A1, WAS, ADM2, PADI1, CRH, TNFRSF1B, ATXN7, CUL2, KLB, RPS6KA4, FAM86B2, S100A14, ALDH6A1, APOL4, MAX, LOC107985303, FBXL8, ANPEP, ATP6V1B2, EPOP, PGGHG, SCN5A, MYZAP, NAP1L3, SH3RF3, HMGCR, IRX3, MID2, SP110, TRPV4, MCUB, TRIB3, DCAF4L1, HKDC1, CSRNP1, BMAL2, SUGCT, SPRED2, ETV6, SMG1, NME3, ADAMTS2, CD1D, PHLDA1, WNT9A, SLC29A4, SIN3B, TUT1, HK1, HSH2D, IL11, LIPH, DNAJC9, KCNK2, GNA13, ARID1B, CR1L, ITGA7, FAM167B, PAQR7, JHY, SYNPO, IL6ST, JADE2, PARD3B, OGDHL, GGN, NCKAP5, PDP1, COPZ2, GVQW3, TASOR2, SLC28A1, TAP2, SRPK3, B2M, ZGRF1, CYP26B1, IFI30, NEBL, CDH17, LPP, SQLE, LOC101929937, NFE2L2, GAMT, TGFBI, PCDHB15, HOOK3, APOBEC1, LAMA2, ADAM22, SLC16A5, SCRN2, OAS2, PRR16, FMR1, SELENOS, BACH1, AGT, FBXL3, BOD1L1, PREX1, ADH6, SMC3, BCAS4, FKBP1B, APH1B, CCPG1, SLC33A2, CYP2J2, S1PR5, PANK2, GJC2, RBBP8, IFRD1, UPB1, KCNN4, TRIM25, TNRC6C, DHRS2, BRSK1, HCN4, CGB8, RAPGEF1, MCL1, RNASET2, IFI27, ZNF736, SIPA1, TBXA2R, PAIP2B, PLOD1, SYNDIG1L, MYL9, C1orf74, CEBPG, PPP1CB, CSMD1, HMGA2, S100P, TM4SF1, CXCL9, SNTB2, LRP1, PRICKLE2, SLC36A1, TSPAN1, FBXW10B, NOCT, DIO1, SLC25A10, C11orf91, KBTBD3, SAXO2, FERRY3, CEP350, C21orf91, NFIL3, LIMS2, DDX43, TSPAN13, NRG2, TAFA3, ARRDC4, GDPD1, MMS22L, TMEM177, TIRAP, ARHGAP30, DCST1, SCN3A, TUBG2, TOX3, DLGAP4, HSD17B14, STUM, GPT, C12orf60, HAPLN3, UBR2, CNN3, TAF3, EPHX2, LIPG, TICAM2, GLTPD2, SHE, IL20RB, DDX46, ALPP, IFIT5, MMP25, IFI44, ABHD8, BEND7, PEA15, WAC, RHOBTB1, MECOM, CST1, SLC4A5, CASP9, KLHL38, PDK3, MNMIP1, RFX7, LIPC, CATSPER1, DUS2, ZBBX, DMGDH, DOK7, KRT19, HSD11B2, AP5Z1, KCNT2, ISG20, SYBU, PMAIP1, HES1, ONECUT1, LMX1B, SWAP70, ANO4, MFAP3, PVR, SLC40A1, ZDHHC24, SCN3B, FABP3, CA12, NRARP, MAPK15, DNAJB6, C12orf76, TRAFD1, TMEM150B, CRYBG3, HID1, CASP1, NLGN2, CD2AP, CRYAB, FAM186B, MYCBP2, LOXL4, CYP24A1, PGBDF, RESF1, ERLN, MEIOSIN, L3MBTL4, ADAMTS10, GABARAPL1, GSG1, IL15, MOXD1, SLCO4C1, SLITRK5, ANKRD13A, FGF5, RASAL1, MED13, CHD2, PPM1M, KCNIP1, ACACB, CHODL, SNRNP48, EXD3, DLC1, VCPIP1, TPPP3, ASIC2, RNF128, ZNF692, ARPP19, SELPLG, NAA80, ANKRD24, PDZD7, NSMCE1, XRN1, FABP6, RTL9, BNIPL, H2BC8, SLC1A4, DHCR7, EID2B, CDC42SE2, METTL27, PCK1, PTPN2, NXNL2, C19orf67, SOBP, CLIC5, SDCBP2, DYNC1H1, ERFE, SACK1C, USP43, ANKRD46, C1orf167, AMHR2, ZBED3, CDNF, GAL3ST1, SLC60A1, CCDC78, PTK2B, EGF, GBP3, CAND2, SAMD13, PHF14, IFI6, XYLT2, F2RL1, MRPL57, ZNF836, SLC35F6, FITM1, ATP9B, FZD7, C20orf141, UNC5A, APOL6, SEMA4A, CDC42BPG, EPHA5, KDSR, COL4A3, CDYL2, HEG1, GLIS1, ACBD4, PAPPA2, ADAMTS15, REV3L, RASD2, S1PR3, TAP1, DYNC2LI1, SOS1, RGS2, PRAP1, ST8SIA4, MSC, PBRM1, TBC1D4, ADARB1, USP51, HYKK, ADAMTS7, GALNT8, LRRC31, SLC22A31, ABHD14B, RASGRP3, ITPKA, ACY3, PRPF40B, ERAP2, GLIPR1L1, PIK3CA, MAP1B, AK7, FCGRT, FRRS1, NHERF4, ZNF664, TCAIM, KRT7, FLCN, ZDHHC14, NANOS1, DGKG, TMEM239, STS, LMNTD2, NGFR, STN1, CAMK1G, NUDT18, KIF2A, GNAT2, DNPEP, CMTM1, DPP4, PRDM16, ATL3, TNFAIP3, OGFRL1, ICAM1, NRP2, MAP4K5, WNT9B, ZNF33B, RCOR2, TMT1B, USP53, GM2A, SLC25A41, NKX6-1, PEX1, F12, PPP1R3G, POP5, PRRX2, CRABP2, TEX261, SYP, CCDC116, KCNQ5, CFD, CHEK2, CLEC20A, TMEM143, COXFA4L3, UAP1L1, TPSG1, NHLRC1, ACSS2, SULT2B1, SECTM1, TMED7, CYP3A5, GNB4, SYNGR1, TMEM191B, GPR155, ANGPTL2, REXO5, RHBDL1, TLE2, LAPTM5, PHETA1, CTAGE4, CTH, FAM131A, TMOD2, NECTIN1, MALT1, EVI2A, MPZL2, EIF2AK3, IL15RA, SDCBP, INPP1, TMIGD1, RTL5, LINC02210-CRHR1, FAM111A, TIGIT, C22orf23, MARCHF8, HDAC9, NPIPB3, OSGEPL1, LAMC3, PRCD, AIM2, ALDH4A1, KIAA0408, SPAG8, SIGLEC15, LYPD5, P3H4, BATF2, FER, MISP3, KYAT1, ATG16L2, NCOA5, SHISA3, CNTNAP1, ITGAX, HS3ST1, POLD4, HOXC4, PTPRO, RBPJ, CALHM3, AGMAT, CACNB4, KAZALD1, RUNDC3B, SLC17A4, SLC37A4, CPE, TOPBP1, CES3, TMEM140, LY6G5C, ANXA10, GCKR, ATP7B, CD200, NYX, MINAR1, ZNF33A, FBF1, CCDC186, B3GALT9, ZNF26, ARHGAP21, HLA-DOB, SAMD10, EFNB2, SERPING1, HSD17B8, ART5, JCAD, PLA1A, EGFL7, CCDC148, PRR15L, KLK3, IL1R2, INHBA, FBXL22, RAPSN, CDH4, ITGA4, CTSS, NLRP1, TTLL7, SRD5A1, L1CAM, CDHR4, STPG3, NNMT, RP2, DNAH1, RAB9B, GAPDHS, PPP2R2B, ST3GAL6, PGF, LATS1, SLC25A11, PCDH17, ZNF165, BAZ1A, RNF213, ESAM, HLA-DMA, SLC12A2, MBLAC2, SARS1, BST2, SETBP1, OR2A7, ARL14EPL, FUT2, RPS6KL1, ACSL1, HOXD8, RGS16, DOCK11, PBX1, PDE4D, MAPK6, CBX7, TUBB4A, IFI44L, LOX, PRODH2, USP25, SLC44A4, C19orf12, SYNGR3, ERMP1, NTM, JPH1, DHRS11, AOX1, PRPH, ENTREP1, LOC728392, KALRN, DENND5A, LZTFL1, TRPM4, KREMEN2, HCFC1R1, CCDC24, TCF7L2, CARMIL2, SERPINF2, NKG7, APOL1, LGALS4, CEP135, CISH, RPS6KA2, CCDC61, NME9, KIF18A, SPTBN4, TRIM40, KBTBD11, FOLR1, RAG1, DDI2, FGD3, TET2, EIF4A2, TBX6, CAPN8, RIBC1, STARD4, GFAP, PPP1R15A, TUBAL3, COL7A1, TTC6, KCNH2, ODAD4, CDKN2AIP, SLC38A1, MAGED4B, FADS2, LRP8, TOP1, DYNLT2, EML2, HSPG2, GADD45G, CAVIN3, KLHDC8B, KLHDC7A, KRABD2, IL18BP, CORO2A, PRKCQ, RIDA, ZBP1, SMC4, CBY3, SOD2, PKLR, RNF149, GRID2IP, DSC2, ANGPTL4, NFS1, INHBB, MVD, ALDH8A1, CAPN6, ENGASE, RAB27B, SCPEP1, ATF2, KCNJ12, ACSM2A, TM7SF3, PPFIBP2, UNC5D, MLF1, NR2E3, CATSPER2, PLPP2, HSPA2, MAFF, CBX6, MMP19, SLC7A11, MYO7A, B4GAT1, PGBD4, ITPKC, KRT13, UFSP1, PRRT1B, BLACAT1, MYORG, LENG9, SAPCD2, VSIR, KCNAB2, CYSTM1, TMEM156, LPIN1, SAP30L, TTC39A, AMACR, CRYBG1, GRIN2D, FOXJ1, PADI3, KRTAP2-3, UGDH, CLDN7, MUC3A, GRIN3A, SDHAF4, NREP, LIN54, UNC13A, UPF2, SEMA6B, CITED2, STRN, LMTK2, TSPAN8, H2AJ, DNAH6, SAMD5, MVK, HRK, MITD1, RECK, AZGP1, ARHGAP31, TTLL11, TNFRSF11A, IMPG1, AK9, GFRA1, EBI3, SOX15, ATP9A, BBX, SYT3, GOLGA4, TENM3, PC, H2AC8, MESP1, KLHL30, ATF3, SLC8B1, HSD17B7, EPB41L3, NKD2, GIMAP2, TRNP1, TMEM179B, PRUNE2, AQP1, GCDH, KLHDC7B, KAT2B, GPATCH4, AQP4, PJVK, PPP4R4, NKX2-8, GLYCTK, FAM43A, SPTB, SLFN5, GJA1, MPL, GDNF, C1QL1, GJB4, SETD1B, OTOF, DEK, THBS1, KLF10, SCARF2, DOCK10, FCHO1, C1R, SAMD14, IGFBP2, MT1X, OOSP1, FA2H, FBXO43, ADAMTS13, CTSO, HBQ1, THBS4, C19orf73, GDF9, ARAP2, ACVR1, APOBEC3H, TEX19, RHPN1, SLC16A9, HHEX, SRCIN1, MRC2, HLA-DMB, LIN7B, FSTL3, DKK1, CNFN, NAMPT, RMC1, TNFRSF9, JMJD1C, FAM171A2, HPD, SNRK, SLC25A22, ZNF568, ACHE, NPC1, VNN1, ATP10D, CCM2L, HDAC4, TFCP2L1, SLC48A1, SLCO2A1, NPIPB4, KCNJ16, SCD, SEMA3E, RC3H1, ARHGEF3, VGF, H2BC21, SPIN2A, LARGE2, MAMSTR, PPFIA4, LRRC73, ADCY5, TBX3, ITGAD, PCDH20, TLR3, ADGRF4, VXN, PLEKHG1, KNDC1, ICA1L, EPOR, PDZRN3, GYPC, ECT2, QRICH2, SLC39A14, BLTP3A, SLC25A45, C1QTNF12, FBXO27, EDN2, ZBTB20, ANKRD2, ULBP2, DPEP1, NINJ2, ZFX, PHOSPHO1, GBP5, ZFPM2, FGGY, LRRC66, LRRC32, NCOA7, PARVA, SIDT2, C1QL4, PIGA, KCNK6, CTSH, NR1D2, RUNX1, TSSK2, CHAC1, TINCR, HDDC3, ACSS1, ZNF655, ZNF267, TMTC1, FLYWCH2, GSTM3, ZMAT3, JPT1, COL13A1, JAK2, UNC5CL, ALMS1, PCYT1A, BEX2, SLC2A12, AHSG, ZNHIT6, NRXN2, PXDNL, ATRX, SLC27A2, CPEB2, CPZ, DPYSL2, PSCA, SMIM8, BIRC7, MYO1F, HYAL1, FKBP10, COL9A2, RPAP2, TSPAN5, CD74, LURAP1L, CCL5, CDCP1, RBMXL1, CCDC68, LMO7, FUCA1, ETV4, GRB14, DCXR, HLA-C, CLCN2, NPR3, RAB20, MRAS, NDRG2, MTHFD2, TRIM45, SPIRE1, LRRN4, RBM3, PCDHB12, TIMM8A, GALK1, MOB3C, STEAP2, PDK2, MARCHF3, ATP6V1C1, MST1, TRIM36, TIGD2, TLE6, TMEM170B, CPA4, C19orf81, NICOL1, TMEM225B, MRI1, FN1, MRM1, MLXIPL, PXDC1, CAPN5, IRF2, RBMS3, DNAJB5, DTD2, SNCG, TMPRSS9, MAPK8IP2, PHC3, DENND4A, FNDC11, SH2D4A, HES6, PLPP3, CYP2D7, CCR10, FGD5, CPNE8, CLDND2, ADGRB2, RTP4, RBCK1, IGSF1, CST2, NHS, KLF13, USP34, CASP4, DIRAS2, COMMD8, CCDC74B, SYCE1L, USF3, PNRC1, ZXDB, EDA, EZH2, ANKFY1, GPR75, SLC36A4, C4A, ARHGAP29, P3H2, TMEM86A, PRDM12, VWA7, SMIM32, ARHGAP24, ZNF583, SMCHD1, SNAI1, TRIM21, PDE5A, ADRB2, GBP1, CDH15, NCOA1, HLA-A, CRMP1, TVP23C-CDRT4, ABLIM1, RFTN1, GAL3ST3, CLIP1, RAB5A, SLC5A1, VASH1, ETNK2, POLR3C, LRRIQ3, HLA-G, TNNI3K, C16orf95, TMEM37, GCAT, ZNF616, OXTR, STAG1, ASXL2, CDKN2B, LDLR, TNFSF10, SLC16A10, NHEJ1, GRIK5, NPPC, TMEM42, GALNT12, HES2, RRAGC, ROGDI, CDX2, SMKR1, TSPAN12, PLLP, STK32B, SLC7A9, ASIC1, LMBR1L, TNFRSF14, CYP51A1, NLRC5, BRPF3, MMP7, NOTCH2NLA, TJP3, DUSP4, SLC46A3, C11orf52, CNTN4, PEX6, TSLP, TMED7-TICAM2, LRATD1, ENOX2, TMC4, RASAL2, PBX4, CERS4, PELI3, HSD11B1L, CA7, RAC3, ARMC12, GOLGB1, TRIM24, PFKM, STARD6, ADD2, CCL2, SNTA1, LBH, HMOX1, PARP12, INHBC, OSR2, HLA-B, AP1AR, SMPD1, PLEKHH2, PLPPR5, ARFGEF1, SOWAHA, GPX3, VMAC, NDST3, NCOA2, SHISA9, PAK3, ZNF589, SPINK1, CA13, SPSB1, CCDC126, NPTX1, NMNAT2, FAM162A, SPRYD4, CRB1, QTGAL, SLC22A17, TMEM253, MPP7, MLLT11, TEAD4, TRANK1, N4BP2, CRLF1, TEX22, TMEM86B, ENG, ITK, KCNQ1, SP6, DNAAF19, GBP4, BPGM, FCRLB, ZBTB8A, MX2, PANK3, AJUBA, SAMD9L, BNIP5, AGBL2, DRC10, TLR4, FDXACB1, DNAJC10, CHD9, HOXA1, LRP11, GREB1L, SETD2, GFRA2, SERPINB8, TSPAN11, ADORA1, VWA5A, SLITRK4, BCAT1, CFAP43, WDR86, RIOK3, BCL2L15, KITLG, HRNR, TLL2, OTOG, ANTXR1, ITPRIP, NOS2, SHROOM3, PARP9, ATP23, CLPX, PMEL, LRRFIP1, FUZ, PPFIA3, CCDC27, STING1, DHRS13, PIM1, USP1, PCM1, KLHL32, ATP8B4, GLI3, GCHFR, TCAF2, SLC25A19, FAIM, NTF4, PCDHB14, SNX16, PPM1K, RASSF1, DHX36, NIBAN1, LCN15, TRIM31, CLDN4, MTURN, SALL2, DDIT3, NFE2L1, PLEKHB1, CDHR1, FAM181B, DNAJA1, CSPG5, C1S, CTDSP2, CADPS2, PXYLP1, FOXF2, MAB21L4, ITPR1, MLKL, CD163L1, SPRY1, SCN9A, MB, RAB27A, PADI2, NFIX, DACH1, DAAM1, IFI16, ARHGAP44, TEX29, CHRD, NUB1, GDA, CIDEC, TNFAIP6, AMIGO1, DDC, TUBA4A, PLAGL1, SSTR1, RUMY2, SFN, ANKS4B, RBM7, STAT1, DHX58, CITED1, KCNMB4, INSIG1, RINL, ZNF347, FGFBP1, SLC23A3, CEP15, NOTCH3, CIRSR, NEU3, CREBBP, TNS1, CLEC2D, PNPO, ITPRIPL2, SFRP4, TSACC, KRT15, DIPK1B, MICALL1, TMEM169, IL1RN, ADIRF, SH3D19, CXCL14, CDC42EP5, AGFG2, FBLIM1, PLAC1, CCN2, BCO2, SHD, H1-2, POU2F2, GPRASP3, UNC13C, SPANXB1, CRYM, RASSF10, CLRN3, RAB26, PITPNC1, PCED1B, ACP4, SLC7A1, TMT1A, APOL3, GPRIN3, SLC39A5, ERMARD, ZFHX2, HOXC10, FOXP1, PPARGC1A, NDUFA3, RAPGEF3, AFAP1L1, LAMP3, NFIA, RIPOR3, RADIL, PUS3, OAS1, CNTF, SLIT3, IRF1, DUSP19, EFHB, PLPP6, DEPDC4, STAT3, LGALS8, ROBO1, STK3, SORBS1, ACSM2B, NKPD1, MOSPD2, GPD1, RBKS, WNT10B, COL17A1, GHDC, TSPAN33, MOCOS, ICAM5, COL5A2, GSTA4, DGKE, PML, SEL1L, GLB1L, DOCK2, VSIG10L, GIT2, AP1S1, HLA-F, AQP7, SHANK2, TMEM252, ACSL5, SMURF1, ZNF804A, DNAJC13, SPEG, ZNF22, RSPH14, DNAJB9, PYGL, KLF2, RSPH1, KMO, SGK1, PKDCC, RNF144B, ACSF2, FBXO16, USP15, CYP21A2, EHHADH, SIRT1, ARHGAP5, EMP3, TSPAN10, CLDN1, BCAR3, BMP2, EMID1, NAT14, YES1, SUCLA2, ARHGEF26, KRT86, LRRC61, NR4A1, HPS1, SLC27A5, KCNH1, SPACA6, FAM187A, QKI, DTX3L, EPPK1, GALNT6, PCSK9, INSL3, PRSS12, DYRK4, PATL1, CITED4, JAK3, ISG15, EFNA3, KLLN, CEACAM1, CERCAM, MMP28, SUCNR1, GRIA4, PCDH10, HES7, ZNF205, MSRB1, SERPINA6, EDN1, ETS1, PCSK4, C2orf72, DMRT1, ISYNA1, SLC44A2, CHMP5, ROCK2, MFSD8, PRR13, C2CD4A, IGLON5, TZMP1, CCDC69, FHOD1, ARL14, TMEM59L, SYCE3, PCF11, RHOV, SULT1A1, DOC2A, LONRF1, IL7, DAO, OCLN, FNIP1, SYNE2, NCR3LG1, RILPL2, NMI, PRRG4, MSMO1, VANGL2, SOD3, APOL2, SLC27A1, TNFSF13B, LRRC37B, NECAB2, ITGA2B, TNFRSF11B, A1BG, IFIT2, FERMT2, ANKRD44, LOC102723996, BHMT, LEFTY1, KLF8, NME4, HPN, ABCA7, HOXA5, VWA1, KLHL29, PORCN, ZNF488, ZEB2, APBA1, PIGZ, HERC6, ERI1, CD274, FMNL1, ZNF470-DT, KCNN1, CCDC74A, PDS5A, GTF2IRD2B, IFI27L2, NR5A2, KRT32, KAT6A, IFIH1, ALOX5, PKD2L1, ABHD16A, C1orf115, SERPINA1, RIMOC1, KCNH3, VCAM1, FAM241A, SYNPO2L, TCN2, ACAT2, RIPOR2, TAGLN, SLC35G1, CXCL10, ABCB9, DBP, GSDMC, SLC1A7, ERC2, PRRT2, WARS1, PPM1J, SCIN, NKX3-2, ZNFX1, MSX2, NECAB3
